Paper: PMC6559957 (part 2 of 2)
Source: Rummagene, which extracts columns of genes from supplementary tables. Genes are given as human symbols even where the study used another organism, and not in the table's order.

Column: 41598_2019_44600_MOESM5_ESM.xlsx-Group4-VS-Group3_differntial_mR-gene_name
Caption: Dataset 4
Genes (1043): A1CF AARD ABCA13 ABCB11 ABCC11 ABCC8 ABCC9 ABCG8 ABHD12B ABHD14B ABHD15 ABLIM2 ABRA ACACB ACADS ACER1 ACHE ACOT11 ACOT4 ACSBG1 ACSM1 ACSM3 ACTA1 ACTC1 ACTG2 ACTL8 ACTN2 ACTN3 ACVR1C ADAMTS14 ADAMTS16 ADAMTS20 ADAMTS4 ADAMTS7 ADAMTSL1 ADAR ADGRA2 ADGRB1 ADGRB2 ADGRB3 ADGRF4 ADGRV1 ADIPOQ ADTRP AFAP1L1 AGTR2 AHRR AK1 AK5 AKAP12 AKAP6 AKR1D1 ALAS2 ALDH1L1 ALDH3B2 ALDOB ALPK2 ALPK3 ALPL ALX4 AMBN AMIGO2 AMPD1 AMPH ANGPTL1 ANGPTL2 ANK1 ANK2 ANKEF1 ANKFN1 ANKRD23 ANKRD31 ANO5 AOX1 APBA2 APOBEC2 APOE AQP4 AQP8 AQP9 ARHGAP36 ARHGDIG ARK2C ARPP21 ART3 ARX ASB15 ASB5 ASGR2 ASIC3 ASPN ASTN1 ASXL3 ASZ1 ATP13A5 ATP1A2 ATP1A4 ATP1B4 ATP2A1 ATP2B2 ATP6V0A4 ATP6V0D2 ATP6V1B1 ATP6V1C2 ATP8B4 AWAT1 B3GALNT1 B3GAT2 B3GNT3 B4GALT6 BATF2 BCAS1 BEND2 BEST3 BICDL1 BIN1 BMP1 BMPER BOLL BPIFC BRINP2 BRSK1 C10orf71 C16orf96 C1QA C1QB C1QC C1QTNF7 C1R C1orf162 C1orf167 C1orf185 C20orf96 C4BPA C4orf36 C5orf46 C6orf15 C7 CA13 CA2 CA3 CA5A CACNA1S CACNB1 CACNG1 CACNG6 CADM2 CALCR CAMK2A CAND2 CAP2 CAPN14 CAPN3 CAPN6 CAPSL CARD14 CARD9 CASP14 CASQ1 CASQ2 CATSPERT CAV3 CAVIN4 CBLN3 CCDC102B CCDC13 CCDC136 CCDC141 CCDC190 CCDC197 CCDC89 CCER2 CCK CCL14 CCL19 CCL26 CCL8 CCN6 CCR3 CD177 CD1E CD207 CD22 CD244 CD274 CD74 CD8B CDH15 CDH16 CDH6 CDH7 CDHR1 CDHR2 CDSN CEBPD CES4A CFAP77 CFTR CHGA CHMP4C CHPF CHRDL1 CHRM3 CHRNA1 CHRNB1 CHRND CHST11 CIDEC CIITA CILP CITED1 CKM CLCA2 CLCN1 CLDN15 CLEC10A CLEC12A CLEC4F CLIP4 CLNK CLSTN2 CNFN CNN1 COCH COL11A2 COL13A1 COL16A1 COL21A1 COL25A1 COL2A1 COL3A1 COL5A1 COL5A2 COL6A5 COL6A6 COL9A1 COL9A3 COLGALT2 COLQ CORO6 COX6A2 COX7A1 CPA4 CPAMD8 CPNE6 CPO CPT1B CPVL CPXM2 CRAT CRMP1 CRP CRYAB CRYBB2 CSRP3 CST6 CT83 CTHRC1 CTXN3 CUBN CXCL10 CXCL9 CYP27B1 CYP2F1 CYP4B1 CYP4F8 CYP4X1 CYTIP DAGLA DAPL1 DAW1 DBX1 DCC DCHS1 DCHS2 DDIT4L DDO DENND2A DGAT2L6 DHCR24 DHRS7C DHRS9 DHX58 DIO2 DIPK1B DISP1 DLK1 DLK2 DLX2 DMPK DMRT2 DNAAF6 DNAH1 DNAH8 DNAI3 DNAJC5B DNER DPT DPYSL5 DSC3 DTNA DTX1 DTX3L DUSP14 DUSP26 DYSF DZANK1 EBF2 EBF4 EDA2R EDAR EDN1 EEF1A2 EGFL6 EGLN3 EIF2AK2 ELAPOR1 ELOVL3 ELOVL4 ELOVL7 EMB EMILIN1 EMILIN2 EMILIN3 ENAM ENO3 ENPP3 EPB41L3 EPDR1 EPHB2 EPSTI1 ERBB4 ERICH4 ESRRB ETNPPL EYA1 EYA4 F3 FA2H FABP3 FABP4 FABP7 FABP9 FADS2 FAM131B FAM184A FAM184B FAM221B FAM78A FAR2 FAT3 FBN2 FBN3 FBP2 FCGBP FER1L6 FFAR2 FFAR4 FGF16 FGF22 FGF5 FGF9 FGFBP1 FGFR4 FGL1 FGL2 FHL1 FKBP5 FLNC FLT4 FN1 FNDC1 FNDC5 FOLH1 FOXB1 FOXO6 FOXS1 FRMPD3 FRMPD4 FRZB FSD2 GABBR2 GABRA3 GABRB1 GABRE GADL1 GALNT13 GALNT14 GALNT15 GALNT16 GALNT3 GARNL3 GATA6 GBP5 GDA GDAP1 GDF10 GDF2 GJA4 GJB1 GJB2 GJB5 GLIS1 GLIS3 GLRB GLYATL2 GMPR GPLD1 GPR143 GPR33 GPR83 GPRIN1 GPX2 GRIA2 GRID1 GRIN2B GRIP2 GRM7 HAL HCAR1 HCN1 HDHD3 HEPACAM2 HEPH HERC5 HHATL HIF3A HJV HKDC1 HLA-DMA HLA-DRA HOPX HOXD4 HPGDS HPX HR HRC HSD17B6 HSPA2 HSPB3 HTATIP2 HTR1B HTR1F HTR3A HTRA3 IFI35 IFI44 IFI44L IFI6 IFIH1 IFIT1 IFIT2 IFIT3 IFIT5 IGDCC4 IGF2 IGF2BP1 IGF2R IGFBP6 IGSF1 IGSF21 IGSF22 IL17B IL1A IL1R2 IL1RN IL20RA IL20RB IL2RB IL37 IL3RA IL7 IP6K3 IRF4 IRF7 IRF8 IRF9 ISG15 ISL1 ITGA11 ITGA9 ITGAD ITGAX ITGB1BP2 JPH1 JPH2 KCNB1 KCNB2 KCNE5 KCNG4 KCNH2 KCNH6 KCNJ10 KCNK12 KCNK15 KCNN3 KCNQ4 KCNQ5 KCNV1 KCTD14 KHDRBS2 KIF19 KIF21B KIF5C KLF9 KLHL13 KLHL30 KLHL31 KLHL38 KLHL40 KLHL41 KLK12 KLK13 KLK14 KLK5 KLK6 KLK7 KLRK1 KMO KPLCE KPRP KRT13 KRT14 KRT20 KRT24 KRT26 KRT4 KRT5 KRT75 KRT78 KRT9 KRTAP8-1 KY LAYN LDB3 LGALS3BP LHFPL2 LHX6 LIPK LMAN1L LMOD2 LMOD3 LMX1A LOXL4 LPAR4 LPL LRP1B LRP2 LRRC17 LRRC19 LRRC31 LRRC38 LRRC39 LRRC3B LRRN1 LRRN3 LRRTM3 LRRTM4 LRTM1 LVRN LY6E LYPD2 LYSMD2 MACC1 MAMSTR MAOB MAP3K7CL MAT1A MATN3 MATN4 MB MC4R MC5R MCCD1 MCF2 MCRIP1 MDGA1 MDK MEF2C MEGF10 MEI4 MEPE MGAT4C MGP MINAR2 MLIP MLKL MMP12 MMP13 MMP14 MMP15 MMP3 MMP9 MOCOS MOV10 MPL MPPED2 MROH2B MS4A7 MSC MT3 MUC13 MUSK MX1 MX2 MYADML2 MYBPC1 MYBPC2 MYBPH MYF5 MYF6 MYH1 MYH11 MYH13 MYH2 MYH3 MYH4 MYH7 MYH8 MYL1 MYL11 MYL2 MYL4 MYLK2 MYMK MYO15A MYO16 MYO18B MYO7A MYOD1 MYOG MYOM1 MYOM2 MYOM3 MYOT MYOZ1 MYOZ2 MYOZ3 MYPN MYRF NAV3 NCEH1 NCMAP NDNF NEB NECAB2 NEFH NES NEXN NFATC2 NGFR NIPAL1 NLRP1 NMRK2 NOS2 NOX5 NPAS3 NPTX1 NRAP NRG1 NRK NTMT2 NTN5 NTNG1 NTSR1 NUDT14 NWD2 NXPE2 OBSCN OGN OLFML2B OR8D2 OSR1 OTOP1 OTOP3 OVOL3 P2RX6 P2RY1 P2RY12 P2RY13 PABPC1L PAGE4 PAH PANX3 PAPPA2 PAQR7 PARP12 PARP14 PARP9 PAX1 PAX7 PCDH17 PCDH9 PCK1 PDE3B PDE4DIP PDE5A PDE6A PDE6C PDGFRL PDK4 PDLIM3 PDZK1 PDZRN4 PEBP4 PEG10 PGAM2 PGLYRP2 PHEX PHKG1 PHYHIP PI16 PIEZO2 PIK3R3 PITX1 PITX2 PKHD1 PKIG PKNOX2 PLA2G3 PLAAT1 PLAC8 PLAC9 PLCD4 PLCE1 PLCL1 PLEKHS1 PLIN1 PLIN2 PLIN5 PLN PLPPR5 PLSCR4 PLXDC1 PML PNCK PNPLA5 PODN POF1B POLR3G PON3 POPDC2 POSTN POU2AF3 PPM1E PPP1R1A PPP1R27 PPP1R3A PPP1R9A PRKAA2 PRKAG3 PRKG2 PRLR PRND PRR19 PRR32 PRRG3 PRSS23 PRTG PSMB8 PTGFR PTGIS PTH2R PTK2B PTN PTP4A3 PWWP3B PYGM RAB15 RAMP3 RAP1GAP RAP1GAP2 RAPSN RASEF RASGEF1C RASGRP2 RASSF6 RBM24 RBM46 RBP2 RCOR2 RCSD1 RDH12 RECK RENBP RGS14 RGS4 RHBDL2 RHCG RHOH RHOJ RIGI RIPOR3 RNASE10 RNF125 RNF207 RNF213 RORB RPL3L RPN1 RRAGD RSAD2 RSPO3 RTL1 RTN1 RTN2 RXRG RYR1 S100A2 S100A4 S100A8 S100A9 S100Z SALL2 SAMD14 SAMD5 SAMD9 SAMSN1 SBSN SBSPON SCARA5 SCG3 SCG5 SCML1 SCN2B SCN4A SCN9A SCNN1A SCNN1G SCUBE1 SDR16C5 SEC14L3 SEC14L6 SELE SELP SEMA3A SEMA6C SERPINA1 SERPINB10 SERPINB7 SERPINE1 SFRP2 SFRP4 SGCA SGCD SGCG SGK1 SH2B2 SH3BGR SH3PXD2B SHANK1 SHC2 SHC3 SHD SHFL SHISAL2A SIGLEC1 SIX1 SIX4 SLAMF6 SLAMF9 SLC10A6 SLC14A1 SLC15A1 SLC15A3 SLC16A6 SLC17A8 SLC1A1 SLC1A2 SLC22A14 SLC24A2 SLC24A4 SLC25A34 SLC2A4 SLC36A2 SLC37A2 SLC38A4 SLC38A5 SLC39A2 SLC39A8 SLC5A1 SLC5A8 SLC6A12 SLC6A13 SLC6A14 SLC6A19 SLC8A3 SLC9A5 SLIT1 SLITRK2 SLITRK5 SMPX SMTNL2 SMYD1 SNAP91 SNTA1 SNTG2 SORCS3 SOX6 SOX8 SP5 SPACA6 SPACA9 SPATA31G1 SPDEF SPINK4 SPMAP1 SPP1 SPSB4 SPTB SRGAP3 SRRM4 SSC4D SSC5D ST6GAL2 ST6GALNAC1 STAC3 STARD5 STARD9 STAT2 STAT4 STK32A STMN2 STRIP2 STX19 SULF1 SULT1E1 SUSD3 SVOPL SYNGAP1 SYPL2 SYT6 TAGLN TAGLN3 TBX3 TBXAS1 TCAP TCEA3 TCHHL1 TECRL TEX11 TEX35 TGFB3 TGM5 THBS3 THBS4 THSD7B TIMD4 TLR4 TLR7 TM6SF1 TMEFF2 TMEM106A TMEM119 TMEM132E TMEM182 TMEM200A TMEM215 TMEM233 TMEM26 TMEM38A TMEM52 TMEM63C TMEM72 TMEM74 TMEM86A TMOD1 TMOD2 TMOD4 TNFRSF18 TNFSF10 TNIK TNNC1 TNNC2 TNNI2 TNNT3 TOX2 TPM2 TPPP3 TRAM1L1 TRANK1 TREM1 TRIM10 TRIM21 TRIM25 TRIM45 TRIM54 TRIM55 TRIM63 TRIM69 TRIM7 TRIM72 TRPM2 TRPM6 TRPM8 TRPV6 TSKS TSPEAR TSPOAP1 TTYH2 TUBA4A TXLNB UBA7 UCHL1 UCP3 UNC45B UNC5CL UNC79 UNC93A USP13 VAMP5 VASH1 VASH2 VEGFD VGLL2 VIT VSTM4 VWA5B2 VWCE WDR72 WFIKKN2 WNT2 WNT9A WSCD1 XAF1 XIRP2 XKR5 XYLB YIPF7 ZAN ZAP70 ZBP1 ZDBF2 ZFHX4 ZFPM2 ZIC3 ZIM2 ZNF385C ZNF385D ZNF469 ZNF536 ZNF804B ZNFX1

Column: 41598_2019_44600_MOESM5_ESM.xlsx-group5-VS-Group4_differntial_mR-gene_name
Caption: Dataset 4
Genes (441): AADACL3 ABCC2 ABCG8 ABHD5 ACACB ACAD9 ACE2 ACER1 ACP3 ACSL5 ACSM5 ACTN2 ADAM22 ADAMTSL1 ADCY8 ADGRF1 AGPAT3 AKAP4 ALDH1A1 AMBP ANGPT1 ANGPTL1 ANK1 ANKRD31 ANKRD65 APLNR APOA1 APOB ARHGAP9 ARHGEF4 ARMCX2 ASB2 ATE1 ATP2B2 ATP6V1C2 AXDND1 AZGP1 B4GALT6 BCAN BEST4 BHMT BMPER BNIP5 BPI BRINP1 BRINP3 BSND C1orf115 C1orf146 C3orf49 C5orf46 C9orf43 CA13 CA2 CA4 CA5A CA6 CABYR CACNA1S CAPN6 CARD11 CASP14 CAV3 CCDC171 CCDC175 CCDC192 CCER2 CCK CCL21 CCNE1 CCNJL CCR3 CD14 CD180 CD1D CD1E CDH17 CDH7 CDH8 CEACAM16 CERKL CES5A CFAP221 CFAP45 CHI3L2 CHRDL1 CIDEA CLCA2 CLDN17 CLEC2A CLEC4G CNFN CNTF CNTNAP4 COL1A1 COL1A2 COL21A1 COL24A1 COL26A1 COL2A1 COL3A1 COL9A1 COL9A3 CPAMD8 CPE CPZ CRHR2 CSN3 CSTA CTHRC1 CTXN3 CXCL14 CYP1A1 CYP1A2 CYP27B1 CYP2F1 CYP4F22 CYP4F3 DECR2 DGKG DHRS9 DIO1 DLK1 DNAI7 DSG3 DTHD1 DUSP14 DYNLRB2 DYNLT4 DZIP3 ECEL1 ECM1 ECRG4 EDA2R EFNB3 EGFL6 ELAPOR1 ELOVL4 EMILIN3 ENO4 ENPP3 EPHA3 EPHA5 EPSTI1 ERICH2 ESM1 ESR2 ESRRA FABP4 FABP7 FAR2 FAT3 FGB FGF12 FGF21 FGG FHL5 FKBP1B FLNC FLRT1 FMO3 FMOD FNDC7 FOS FOSB FOXA1 FRMD5 FRMPD1 FRMPD4 FUOM GAA GC GDF11 GJA10 GJD2 GLYATL2 GNAL GNAO1 GPR65 GPRIN3 GSDMB GUCY1A2 HAL HAS1 HBQ1 HEATR9 HEMGN HFM1 HIGD1B HINT2 HKDC1 HOXA6 HPDL HRG HROB HSD17B14 HSPA1B HSPA6 HTATIP2 IGDCC4 IGF2 IGFL1 IGLON5 IGSF10 IL10 IL1A IL22RA2 INSL6 IRF7 IRS4 ITGA4 ITGB7 KCNJ10 KCNJ8 KCNK18 KCNMB3 KCNN2 KCNRG KCNT2 KCNU1 KCTD14 KEL KLHL10 KLK12 KLK13 KLK5 KLK6 KLK8 KPLCE KPRP KRTAP15-1 LAMA1 LIPG LOX LPAR4 LRP2 LRRC17 LRRC19 LRRC34 LRRC36 LRRC7 LRRTM1 LSMEM1 LTF LUZP2 LVRN LY6D LY6K MATN4 MC4R MC5R MEGF11 MEI1 MEX3B MFSD2A MGST1 MPO MPPED2 MPV17L2 MROH5 MT-ND2 MT-ND4L MX2 MYH11 MYH2 MYOC NALCN NEB NEFH NELL2 NFKBIZ NLGN3 NMB NMRK2 NOS1 NPHS2 NR1H4 NR2F1 NRG4 NRIP2 NRK NTF3 NXPE2 NXPH3 OGN OPN1SW OR52W1 OR8D2 OTOGL OTOP1 OTOP3 OVOL3 P2RX6 PAGE4 PAQR4 PAQR7 PAX3 PAX8 PCDH10 PDE10A PDE6C PDZD7 PEG10 PENK PI3 PIDD1 PIEZO2 PIP PITX2 PLA2G4E PLA2G4F PLB1 PLIN4 PLPP4 PM20D1 PNPLA3 PON1 PPIF PPP1R14A PRG4 PRKAG3 PROC PRRG3 PRSS27 PTN PTPRQ PWWP3B PYCARD PYGM RAB39A RARRES1 RBM3 RBPJL REC114 REEP6 REM2 RFLNA RFTN2 RGN RGS22 RGSL1 RHBDL2 RIN1 RP1L1 RPGRIP1 RPS6KA2 RUNX1T1 RYR1 S100A12 S100A9 SCD SCG3 SCG5 SCN1B SCN2B SCN3A SDHAF1 SEC14L3 SERPINB13 SERPINB7 SERPINC1 SFRP2 SH2D5 SH3BGR SHOC1 SLC11A1 SLC15A1 SLC16A6 SLC25A27 SLC26A9 SLC29A4 SLC34A2 SLC38A11 SLC38A5 SLC43A2 SLC46A2 SLC4A5 SLC4A8 SLC4A9 SLC51A SLC6A1 SLC7A11 SLCO4A1 SLIT1 SMOC1 SOAT1 SOX10 SPATA31G1 SPDEF SPINK9 SPMIP3 SPOCK2 SSPN ST6GAL2 STAC3 STC2 STEAP4 STMN4 STPG1 SULT1B1 SULT4A1 TACR3 TECTB TFPI TGM5 TH THBS4 THRSP TIGAR TLCD2 TM4SF5 TMC2 TMCC2 TMEM106A TMEM126A TMEM132C TMEM200A TMEM26 TMEM86A TMPRSS11E TMTC2 TNC TNF TRPV6 TSPEAR TTC22 TTC6 TTLL10 TUBB3 TWIST1 UBASH3B UCP2 UMODL1 UPK1B USP44 VAX2 VEGFC WFDC5 ZC3H12A ZIC1 ZP2

Column: 41598_2019_44600_MOESM5_ESM.xlsx-Group6-VS-Group5_differntial_mR-gene_name
Caption: Dataset 4
Genes (104): ACAN ACSM5 ADAM33 ADAMTS2 ALB ANKRD55 ANKS4B AQP4 AQP8 ASZ1 ATP2B2 AWAT2 BRINP1 BRME1 C1QTNF6 CAPN6 CCL21 CCRL2 CD1E CD248 CDO1 CES4A CGREF1 CLEC4F COL1A1 COL1A2 COL23A1 COL3A1 COL5A1 COL6A3 COL6A6 COL8A1 CPNE6 CPZ CTH CYP2F1 CYP4B1 DACT2 DIO1 DLGAP1 DPEP2 DPEP3 DRC1 DRD1 EPHB2 ERICH4 FBN2 FGG FLT4 FN1 GJB1 GLYATL2 GPR15 GPX7 HEPH HSD17B6 HSPA6 HTRA3 IFI6 IFIT3 IGF2BP3 IL1R2 KERA KMO LOX LRP2 LRRC19 LYVE1 MFAP5 MMRN1 MX1 MX2 NES NRK NXPE2 ODAD4 OGN OLFML2B P2RX6 PARVB PCOLCE PDK4 PIEZO2 PROX1 PTH1R RCN1 RTL1 SERPINF1 SFRP4 SIGLEC1 SPARC SRPX2 STC2 STING1 SYNDIG1 SYT11 TGFBI THBS3 TNC TRAM2 TRH TRPV6 VSTM4 WSCD1

Column: 41598_2019_44600_MOESM7_ESM.xlsx-lncRNA_trans_prediction-gene_name
Caption: Dataset 6
Genes (1075): AADACL3 AADAT AARS2 ABCG4 ABHD6 ACACB ACAD9 ACAP2 ACBD5 ACCSL ACKR1 ACTA1 ADAM7 ADAMTSL3 ADD1 ADGRE1 ADGRF1 ADGRF4 ADGRG3 ADGRG5 ADRA1A AFAP1L1 AFM AFP AGGF1 AGR2 AGXT2 AHSA1 AICDA AIFM2 AK7 AK9 AKAP3 AKR1D1 AKR1E2 AKR7A2 ALB ALDH1L1 ALDH5A1 ALDOA ALG13 ALG14 ALKBH6 ALMS1 ALOX15B ALOXE3 AMOTL2 AMPD1 ANAPC5 ANKRA2 ANKRD29 ANKRD33 ANO1 ANTXR2 AP1S3 AP3M1 AP4E1 APBA1 APLP2 AQP8 AR ARHGAP26 ARHGAP30 ARHGDIB ARL14EP ARMH4 ARSH ASAH1 ASB9 ASF1B ASGR1 ASNSD1 ASTN1 ATF6B ATG16L1 ATG4A ATP1A1 ATP1B3 ATP5PD ATP6V0D2 ATP6V1B1 AUH AURKB B3GALNT2 B3GNT3 BACE2 BAG1 BAHD1 BARX2 BAZ1A BBS9 BCAR1 BCL2L12 BCL2L14 BCS1L BEND6 BLMH BMP3 BOLA1 BRD2 BRIX1 BRMS1L BTK BUB1 BZW1 C11orf58 C12orf43 C1QA C1QTNF7 C1R C1S C4BPA C6orf58 C7 CA1 CA2 CA4 CADPS CALHM6 CALY CAMKMT CAPN1 CASP6 CASP8 CBLN4 CCDC126 CCDC178 CCDC180 CCDC42 CCDC68 CCL28 CD109 CD177 CD19 CD2 CD274 CD300LG CD4 CD40 CD44 CD53 CD69 CDH18 CDH2 CDH5 CDH7 CDK1 CDK14 CDKL3 CDT1 CDX1 CEACAM19 CENPN CEP126 CEP43 CEP44 CEP78 CERS4 CFAP161 CFAP20DC CFAP221 CFAP276 CFAP52 CFAP57 CFAP61 CFAP91 CHD1L CHFR CHI3L2 CHIC1 CHP1 CHRD CHRNA1 CHRNA2 CHRNB3 CHRNG CIB1 CIMIP4 CINP CISD2 CLCN1 CLEC12A CLEC12B CLEC4G CLEC5A CLEC7A CLSPN CLUL1 CNGA2 CNMD CNTN6 COA7 COBL COG5 COL14A1 COL22A1 COL9A2 COMMD1 COPRS COPS5 COPS8 CPA6 CPAP CPNE9 CPO CPSF3 CPT1A CPT1B CRELD1 CRIPTO CSDE1 CSNK1A1 CSTPP1 CTC1 CTDSP1 CTHRC1 CTR9 CTSC CTSS CWC27 CXCL16 CXorf38 CXorf58 CYB5D1 CYBRD1 CYP11A1 CYP24A1 CYP27C1 CYP2B6 CYP2E1 CYP7B1 DAAM1 DAP3 DAPL1 DAPP1 DCAF11 DCAF13 DCDC2C DCLK3 DDB1 DDC DDOST DDRGK1 DDX27 DDX47 DDX52 DDX59 DECR1 DENND5A DFFA DHRS7 DHRS7B DHRS7C DHX9 DKK1 DKKL1 DLC1 DLEC1 DMP1 DNAH7 DNAI4 DNAJB4 DNASE2B DNM1L DNMT1 DOCK11 DPEP1 DPEP3 DPH6 DPY19L2 DRC2 DRGX DROSHA DSCC1 DSEL DSN1 DTX2 DUSP29 DYDC2 DYNC2H1 DZANK1 ECH1 ECRG4 EDAR EDEM3 EEF2 EFCAB3 EFHB EGR4 EIF2AK4 EIF2S2 EIF3E ELMOD2 ELOVL7 ELP1 EMC7 EMP1 ENG ENO2 ENPP3 EPB42 EPHA8 EPHX2 EPN3 ERAL1 ERAP2 ERICH6 ERLEC1 ESCO2 ESX1 ESYT2 ETFBKMT ETV2 ETV5 EVC EWSR1 EXOC3L1 EXOSC7 EXT1 F2R FABP12 FAM114A2 FAM161A FAM161B FAM186A FAM204A FAM216B FAM217A FAM50A FAM53B FBLN1 FBP2 FBXL13 FBXL5 FBXW11 FER1L6 FGB FGG FHAD1 FLT3 FMNL3 FNIP2 FOXI1 FSD2 FUCA2 FUNDC2 FZD3 FZD4 G3BP1 GABRR3 GALK2 GALNT11 GALNT13 GALNT7 GALNT8 GANAB GANC GAPVD1 GARIN3 GAS2 GCDH GCK GCLC GCM2 GDF3 GEMIN2 GET3 GFUS GGCX GHITM GIN1 GINS4 GKN1 GLB1L3 GLT6D1 GLYATL3 GMFG GNAT3 GNPAT GORAB GOT1L1 GPATCH4 GPATCH8 GPD1L GPKOW GPNMB GPR157 GPR83 GRHPR GRIPAP1 GRPEL1 GRPR GRXCR2 GSDMA GSTA4 GSTM3 GTF2I GYG1 GZMB HACL2 HADHA HARS2 HAS1 HBEGF HCK HDAC3 HEBP2 HECTD3 HELLS HEPH HHIPL2 HIF1AN HIPK3 HK1 HLA-DOB HMGN5 HOXD3 HPS3 HRH4 HSDL2 HSP90B1 HSPA8 HSPBAP1 HSPBP1 IAH1 ID3 IDH1 IDNK IDO1 IFI30 IFI44 IFI44L IFNG IFNGR2 IFRD1 IFT88 IGSF1 IGSF6 IKBIP IL15RA IL17A IL17F IL18R1 IL1B IL23R IL38 IMMT IRAG1 IRAK1BP1 IRAK3 IRF4 ITGA10 ITGA9 ITIH1 ITIH4 IZUMO1R JAKMIP1 JAM3 JUP KANSL1L KARS1 KBTBD12 KCNJ8 KCNU1 KDM2A KDM5B KDSR KIAA0408 KIF1C KIF2C KLF10 KLF17 KLHL2 KLHL25 KLHL27 KLK12 KLK5 KLK7 KPLCE KRI1 KRT14 KRT15 KRT25 KRT40 KYAT1 LACTB2 LAG3 LAMA1 LAMP5 LAP3 LARP7 LCP1 LDHA LEMD3 LGALS4 LHFPL6 LHX8 LIMA1 LIPI LIPN LIPT2 LLGL2 LMBR1L LMBRD2 LMNB1 LOXL2 LPAR2 LPCAT2 LRP1B LRP2 LRPAP1 LRRC19 LRRC58 LRRC63 LRRC9 LRTOMT LSM3 LTA4H LTF LY6H LYAR LYPD4 LYPD6 MAB21L3 MAB21L4 MACC1 MADCAM1 MAEL MAGT1 MAK16 MAP1LC3C MAPK6 MARVELD2 MAT2A MATN2 MBD4 MBTPS1 MCCC2 MCM3 MCM3AP MCM9 MCOLN2 MCUB MDH1B MED21 MED31 MELK MEP1A MEP1B MERTK METTL17 METTL27 MFAP2 MFAP5 MGARP MGAT4B MGST3 MICU1 MICU2 MIS18BP1 MISO1 MKKS MKNK2 MLF1 MLST8 MMP1 MMP19 MMP20 MND1 MORC1 MPHOSPH10 MPZL2 MR1 MRPL19 MRPL32 MRPL39 MRPS22 MRPS30 MS4A18 MS4A5 MS4A7 MT-ATP6 MT-ATP8 MT-CO1 MT-CO2 MT-CO3 MT-ND1 MT-ND3 MTFR1 MTHFSD MTRF1 MTX3 MYBL2 MYG1 MYH1 MYH7B MYL10 MYL3 MYO3A MYOF MYRFL NAA10 NABP1 NAF1 NAIF1 NAXE NBAS NBEA NCCRP1 NCF4 NCK1 NCOR2 NCR1 NDC80 NDST1 NDUFAF5 NECTIN2 NEDD1 NEDD9 NEK11 NEK3 NF2 NHLRC3 NIBAN1 NIPAL2 NKAP NKIRAS1 NLE1 NLRP12 NLRP5 NME8 NOAZFP NOBOX NOL7 NOL8 NOSIP NPAS4 NPHS2 NR1H2 NR2F2 NRBP2 NRSN2 NSMCE1 NSMCE4A NSRP1 NTMT2 NUB1 NUBP1 NUP214 NUP88 NUSAP1 NXPE4 OCA2 OCLN OLR1 ORAI3 ORC3 OTOR OTULINL OXSM P2RX4 PAAF1 PABPC4 PADI2 PAFAH1B2 PAK1IP1 PALB2 PALM3 PARL PARP11 PARP14 PARP4 PAX8 PBK PBX3 PCID2 PCLO PCNX4 PCYOX1 PDCD1LG2 PDCD6IP PDE12 PDE6H PDGFD PDK4 PDSS1 PDSS2 PES1 PEX1 PEX3 PEX7 PFKFB1 PFKL PHF10 PHF12 PHF14 PHF7 PHLDB3 PHTF1 PI15 PIERCE2 PIEZO2 PIGG PIGK PIH1D1 PIK3C2A PIWIL3 PLA2G4D PLAU PLCXD3 PLD2 PLEKHG7 PLEKHH2 PLXDC2 PLXNA3 PM20D1 PNISR PNLIPRP2 PNOC POGK POLR3GL PON3 POP5 PPFIBP1 PPIE PPP1CA PPP1R16B PPP1R7 PRAME PREX2 PRKCI PRKD2 PRMT2 PRODH2 PROP1 PRPF19 PRR27 PRSS58 PRXL2A PSEN1 PSMA4 PSMA6 PSMB1 PSMB5 PSMB8 PSME2 PSTPIP2 PTK2B PTPN13 PTPRM PUS1 PWP1 PXMP4 PYM1 R3HCC1 RAB11A RAB2A RAD51AP2 RARS2 RASAL3 RASL10B RASSF7 RBBP7 RBM10 RBM39 RBM43 RBM45 RBMX RDH5 REEP3 REL RENBP RESF1 REV1 REV3L RFX6 RGL3 RHAG RHBDD1 RHEBL1 RIBC2 RIOK2 RIPPLY3 RNASEH2B RND1 RNF121 RNF145 RNF150 RNF17 RNF170 RNF180 RNF19B RNF8 RNMT RP9 RPAP1 RPAP2 RPP40 RPS26 RPS28 RPS6KA1 RRAS2 RRM2B RRP9 RUBCNL RXFP2 SAE1 SAFB2 SANBR SAXO6 SCFD1 SCN3B SCN9A SCOC SCYL1 SDAD1 SDF2 SEC16B SEC23B SEC23IP SEC61A1 SENP6 SEPHS1 SERPINB10 SERPINB11 SERPINB12 SERPINB7 SETDB1 SFXN1 SGCB SH2D3C SH2D4B SH2D5 SH3GL2 SHF SHISA3 SHPRH SHQ1 SIAE SLC11A1 SLC18A1 SLC1A6 SLC22A5 SLC22A6 SLC25A33 SLC25A34 SLC26A4 SLC26A7 SLC27A6 SLC30A2 SLC30A9 SLC34A3 SLC35B1 SLC35C1 SLC37A4 SLC38A4 SLC38A5 SLC44A3 SLC4A4 SLC4A9 SLC50A1 SLC67A1 SLC6A1 SLC6A15 SLCO1A2 SLCO4C1 SLFN14 SMC4 SMCO2 SMG5 SNAP25 SNAPC1 SNRPB2 SNX15 SNX9 SOAT2 SOS1 SPATA16 SPATA17 SPATA19 SPATA22 SPATA31G1 SPESP1 SPIC SPINDOC SPMAP2L SPMIP4 SPTBN5 SRD5A1 SRP54 SRP72 SSR1 SSR4 SST SSX2IP ST13 STARD6 STAT4 STEAP4 STOML2 STRA6 STX17 STX4 STXBP2 STXBP4 SUCNR1 SULT1E1 SUPT20H SUPT5H SUSD1 SYCE1 SYCP1 SYK SYNDIG1 SYNDIG1L SYNE2 SZT2 TACR3 TACSTD2 TAF13 TAF1A TAF1B TAF9B TASP1 TBC1D23 TBX18 TCAIM TCEA1 TCF20 TEKT3 TEKTL1 TENT4A TESMIN TEX11 TGM6 TGS1 THADA THEM5 THG1L THNSL2 TINAGL1 TLE6 TM4SF18 TM7SF3 TMBIM1 TMCO1 TMCO6 TMED1 TMED3 TMEM126A TMEM165 TMEM171 TMEM176A TMEM185A TMEM207 TMEM225 TMEM232 TMEM50A TMEM59L TMEM61 TMEM69 TMEM86A TMIGD3 TMPRSS11D TMPRSS4 TNFAIP6 TNFRSF8 TNMD TNNT3 TOMM22 TOP2B TOP3B TOPBP1 TOR1A TOR1AIP2 TPM4 TPMT TPP1 TPRG1 TPST2 TRAF6 TRAFD1 TRAPPC9 TRIM15 TRIM26 TRIM41 TRIM63 TRIM65 TRIML1 TRMO TRMT6 TRPA1 TRPS1 TSGA10 TTC39A TTLL4 TTR TUBA1C TUBA4A TUBAL3 TUFM TXNDC16 TYR TYRP1 UBA1 UBA7 UBAC1 UBE2E1 UBE2R2 UBE2T UBE2Z UBE3B UFM1 UHRF1 UNC13C UPK2 UQCR10 USE1 USP33 USP39 USP4 USP40 USP43 UTP6 UVSSA VEPH1 VGLL1 VIP VNN1 VPS33B WASF2 WDR11 WDR36 WFDC8 WNT5B WWC3 XPOT XRCC2 XRCC4 YEATS2 YEATS4 YWHAB ZBTB42 ZBTB43 ZC2HC1B ZC3H11D ZC3H8 ZCCHC4 ZDHHC6 ZFP69 ZIC4 ZIM2 ZMYND12 ZNF114 ZNF133 ZNF157 ZNF169 ZNF19 ZNF207 ZNF280D ZNF283 ZNF350 ZNF354B ZNF385D ZNF410 ZNF548 ZNF550 ZNF554 ZNF619 ZNF667 ZNF689 ZNF77 ZNF791 ZNFX1 ZSCAN12
